Paper: PMC8186766
Source: Rummagene, which extracts columns of genes from supplementary tables. Genes are given as human symbols even where the study used another organism, and not in the table's order.

Column: pone.0253012.s001.xlsx-Sheet1-mRNA
Caption: lncRNAs (RP11-170J3.2, RP11-135F9.1 and RP1-151B14.9) which had the most connections with mRNAs (data in **S1 Table**)  LncRNAs and corresponding co-expressed mRNAs.(XLSX)  Click here for additional data file
Genes (23): ACTN1, AKAP12, BACH2, BIRC7, CD82, CDKN1A, CREBBP, DRAM1, E2F5, FOXO1, GADD45A, IGFBP7, MFHAS1, MYLK, NLRP3, NME1, PANX2, PTPRK, SMARCA4, SOD1, TIMP2, TNFRSF21, WASF2
